Gene lists read by software from the paper's tables and supplementary files (Rummagene). Names were converted to human gene symbols, whatever the organism studied; row order is not kept.

Genes (178): SERPINC1 PPP2CA CDKN1A BRCA1 MPST RAB11B TRAF6 HLA-A DVL1 VCP CYP2E1 ASMT BCKDHA IDS ESPL1 PDGFRB CXCR1 NUDT2 PRKG1 LYPLA1 HPR PIPOX UMPS TRPA1 MAPK1 PABPC4L PRKN CALCRL MCM7 SRM TYMP GLYAT DAO PLEKHM2 HAT1 LIAS RAN CYP27B1 DGAT1 VAMP4 CRPPA FUT3 COQ5 BCL2 ERO1A FAH KCNMA1 CNTN1 ALOX15 GNAI1 FDFT1 C3 RHO GABARAP HSD17B12 MYC PNPO ESR1 CD28 PAK1 SLC27A5 TRPV3 ST3GAL1 MMAB CDK6 CTTN DPM2 SEC22B DRD2 SYK CSNK2A1 CD38 SEC13 STT3B MAOA CARNS1 CEPT1 GBA3 RXRA BLM GGT1 KCNK5 MCEE AFDN SP1 PEX6 C1QBP RARA NRXN3 CYP4F3 PIK3R2 BABAM1 ITGB3 NUP37 STAT1 THOC1 SLC12A2 LDHD SARS2 CES1 EIF2S1 PDX1 CSNK1E CFL1 SREBF1 CYBB MSMO1 FECH PRKACB SERPINE1 RBP2 EPRS1 PYCARD AGTR2 GLB1 GLA CAMK2A FPGT GLI2 ORAI1 XDH CYP11B2 CHKA SMAD2 EPAS1 DHCR24 HTT FIP1L1 EIF4E AKR1B1 NOTCH3 IL1RAP PRKCA HDAC1 CYP3A4 GUCY2D TJP1 PRNP ALDH7A1 CLDN24 PPA2 AKT2 CSTF1 RAB7A DCT PPP1CA WASF1 MTOR PEX14 NFATC1 STK3 CYP27A1 DSE NR1H4 ALG9 TLR2 AGXT MLKL TAS1R3 ITPR1 PPP3CA HRAS PIGF SBDS EHHADH RAD50 HES1 FOXO1 FASN RSPO1 CREBBP TNFSF13B HSD17B4 BAAT HSD3B7 CREB1 NR0B2 DDX20
Column: Data_Sheet_1.CSV--comunity
Caption: exclusively pathways labeled as metabolic. The information for all enrichments can be found in **Supplementary File 1**  Click here for additional data file

Paper: PMC7772240
